Paper: PMC7672191
Gene lists read by software from the paper's tables and supplementary files (Rummagene). Names were converted to human gene symbols, whatever the organism studied; row order is not kept.

Column: fphys-11-586843.nxml--Gene
Caption: the following 11 genes are involved in the downstream regulation of NFE2L2 (Nrf2) gene (**Table 1**)  Differentially regulated genes involved in oxidative resistance and reactive oxygen species metabolism after performing PCR array analysisDHCR24SIRT2TXNRD1HMOX1UCP2PNKPNQO1PTGS2SQSTM1GPX3HSPA1ARNF7GSTP1GCLMTXNFTH1GSTZ1PRDX5SRXN1GSSCCSFOXM1PRDX4SOD3TXNRD2COL1A1GPX1NOS2LPONOX5EPXDUOX2APOESEPP1
Genes (34): PRDX5 TXNRD1 PNKP CCS GCLM GSTP1 PRDX4 FTH1 NOX5 GSTZ1 COL1A1 EPX GPX1 PTGS2 SIRT2 HMOX1 RNF7 SRXN1 HSPA1A GSS SELENOP APOE DUOX2 SQSTM1 UCP2 FOXM1 LPO SOD3 NOS2 TXNRD2 GPX3 TXN DHCR24 NQO1
